Gene lists read by software from the paper's tables and supplementary files (Rummagene). Names were converted to human gene symbols, whatever the organism studied; row order is not kept.

Genes (11): CCL5, CHIC2, CRHBP, DKK1, IL7, NPR2, PIM1, RIPK2, SPARCL1, THBS3, ZNRF3
Column: 12891_2022_Article_5453.nxml--Gene
Caption: cohort, LDSC identified 21 plasma proteins for eBMD, such as RIPK2 (coefficient = − 0.2**3**)  List of human plasma proteins identified by LDSC c for eBMDd (P value < 0.05)RIPK2CXCL16, solubleRANTESCATZIL-7CHIC2SYFMCRHBPMACD1GUC2BSPARCL1Dkk-4ZNRF3RABP1CGRE1PIM1CK-MMa2-AntiplasminTenascin-XTSP3DKK1

Paper: PMC9164489
